Source: Rummagene, which extracts columns of genes from supplementary tables. Genes are given as human symbols even where the study used another organism, and not in the table's order.

Genes (1292): A1BG, AAAS, AARS1, AARS2, ABCB7, ABCD1, ABCD3, ABCF2, ABCF3, ABCG2, ACAA2, ACACA, ACADM, ACADVL, ACAT1, ACIN1, ACO2, ACOT9, ACSF2, ACSL3, ACSL4, ACTA2, ACTG1, ACTL6A, ACTN1, ACTN4, ACTR2, ACTR3B, ADAM15, ADAR, ADNP, ADPGK, AFG3L2, AFP, AGT, AHCTF1, AHCY, AHNAK, AIFM1, AK2, AK4, AKAP1, AKAP13, AKAP8, AKAP8L, ALB, ALDH18A1, ALDH7A1, ALDH9A1, ALDOA, ALG1, AMOTL2, ANKFY1, ANKLE2, ANLN, ANTXR1, ANXA11, ANXA7, AP1B1, AP2M1, AP3B1, AP3D1, APLP2, APOA1, APOA2, APOB, APOBEC3C, APOE, APOH, APOL2, APP, ARF4, ARHGAP21, ARHGEF2, ARL1, ARL8B, ASPH, ASS1, ATAD1, ATAD3A, ATAD3B, ATL2, ATL3, ATP11A, ATP1A1, ATP1B1, ATP1B3, ATP2A2, ATP2B1, ATP2C1, ATP5F1A, ATP5F1C, ATP5MK, ATP5PO, ATP6V1A, ATXN2, ATXN2L, AUP1, AURKB, B2M, BAG2, BASP1, BCAP31, BCKDHA, BCLAF1, BPTF, BRIX1, BST2, BUB3, BZW1, BZW2, C1QBP, C1QTNF3, C1QTNF6, C1orf174, C3, C4BPA, CACYBP, CAD, CADM1, CALR, CALU, CAMK2G, CAMSAP2, CAND1, CANX, CAPN1, CAPRIN1, CAPZA1, CAPZB, CARS2, CAV1, CAVIN1, CBX3, CCN1, CCT2, CCT6A, CCT7, CCT8, CD109, CD151, CD276, CD44, CD55, CD59, CDC20, CDC42EP1, CDC50A, CDC5L, CDC73, CDK1, CDK12, CDK2, CDKN2AIP, CELSR2, CEMIP2, CENPF, CEP131, CEP170, CEP72, CFB, CFL1, CGN, CHCHD3, CHD2, CHD4, CHERP, CHORDC1, CHTOP, CISD1, CISD2, CKAP4, CKAP5, CKMT1A, CLASP1, CLCC1, CLMP, CLN6, CLPB, CLPTM1, CLPX, CLTC, CLU, CLUH, CNOT1, CNOT12, CNP, COASY, COBL, COIL, COL12A1, COL4A2, COL5A1, COLGALT1, COMT, COPA, COPB1, COPB2, COPG1, COQ5, COQ8A, COXFA4, CPNE3, CPOX, CPS1, CPSF6, CPSF7, CPT1A, CRIM1, CRTC3, CSDE1, CSE1L, CSRP1, CTBP2, CTCF, CTNND1, CTPS1, CTR9, CUL4B, CXCR4, CYB5R1, CYB5R3, CYBC1, CYC1, CYFIP1, DAG1, DAP3, DARS1, DARS2, DBN1, DCTN1, DDOST, DDR1, DDR2, DDX18, DDX19A, DDX20, DDX23, DDX28, DDX39A, DDX39B, DDX3Y, DDX41, DDX46, DDX5, DDX54, DDX6, DECR1, DECR2, DEGS1, DHCR24, DHCR7, DHRS7B, DHTKD1, DHX15, DHX16, DHX29, DHX30, DHX33, DHX37, DHX9, DIAPH3, DIDO1, DIMT1, DIS3, DISP1, DLAT, DLD, DLST, DMD, DNAJA1, DNAJB11, DNAJB12, DNAJB4, DNAJC11, DNAJC7, DNM1L, DNM2, DNMT1, DOCK7, DPM1, DSC2, DSP, DST, DTX3L, DUSP11, DYNC1H1, DYNC1I2, DYNC1LI1, EARS2, ECEL1, ECHS1, ECI1, ECPAS, EDC4, EEF1A1, EEF1D, EEF1E1, EEF2, EFHD2, EFTUD2, EGFR, EHD1, EHD2, EIF2A, EIF2AK2, EIF2B4, EIF2S1, EIF2S2, EIF3A, EIF3B, EIF3D, EIF3E, EIF3G, EIF3H, EIF3L, EIF3M, EIF4A1, EIF4A3, EIF4B, EIF4G1, EIF4G2, EIF5A, ELAC2, ELAVL1, ELP1, EMC3, EMC8, EMD, ENO1, EPHA2, EPHB4, EPRS1, ERAL1, ERBIN, ERC1, ERGIC1, ERH, ERLIN1, ERLIN2, ERMP1, ERP29, ERP44, ESYT1, ESYT2, ETF1, ETFB, EVPL, EWSR1, EZR, F11R, F2, F5, FADS1, FAM120A, FAR1, FARP1, FARS2, FARSA, FARSB, FASN, FASTKD2, FASTKD5, FAT1, FAT4, FAU, FBLN1, FDXR, FEN1, FETUB, FGA, FH, FHL2, FKBP10, FKBP8, FLG2, FLII, FLNA, FLNB, FLOT1, FLOT2, FN1, FNDC3A, FNDC3B, FOLR1, FOXRED1, FSCN1, FTH1, FUBP3, FUS, FXR1, FXR2, FZD6, G3BP1, G3BP2, GALNT2, GANAB, GAPDH, GAPVD1, GART, GAS1, GATAD2A, GATAD2B, GBF1, GC, GCDH, GEMIN4, GEMIN5, GFM1, GFM2, GGCX, GLS, GMPS, GNA11, GNA13, GNAI2, GNAI3, GNAS, GNB4, GNL2, GNL3, GNL3L, GOLGA2, GOLIM4, GOT2, GPATCH4, GPC1, GPRC5A, GPX8, GRSF1, GSN, GTF2I, GTF3C1, GTF3C3, GTPBP10, GTPBP4, GTPBP6, H2AC18, H3-3A, H3C15, HACD3, HADHB, HAX1, HBB, HCCS, HDAC1, HDHD5, HDLBP, HELLS, HIGD1A, HK2, HLA-B, HLA-C, HLTF, HMOX2, HNRNPA0, HNRNPA2B1, HNRNPA3, HNRNPAB, HNRNPC, HNRNPD, HNRNPDL, HNRNPF, HNRNPH3, HNRNPL, HNRNPR, HNRNPU, HNRNPUL1, HNRNPUL2, HPDL, HRNR, HSD17B10, HSD17B11, HSD17B12, HSD17B4, HSDL1, HSDL2, HSP90AB1, HSP90B1, HSPA5, HSPA8, HSPA9, HSPB1, HSPD1, HSPE1, HSPG2, HYOU1, IDH3A, IDH3B, IDH3G, IGF1R, IGF2BP3, IGF2R, IGSF3, IGSF8, IK, IKBIP, IL10RB, IL1RAP, IL6ST, ILF2, IMMT, IMPDH2, INF2, INSR, INTS3, IPO11, IPO4, IPO7, IPO9, IQGAP1, ITGA1, ITGA2, ITGAV, ITGB1, ITGB5, ITIH1, ITIH3, ITIH4, ITPR1, ITPR3, ITPRID2, JAK1, JUP, KANK1, KAT7, KHDRBS1, KHSRP, KIF20A, KIF23, KIF2A, KIF2C, KIF5C, KIFC1, KNG1, KPNA2, KPNA6, KPNB1, KRT1, KRT16, KRT17, KRT18, KRT2, KRT5, KRT6A, KRT8, KRT80, KRT9, KTN1, L2HGDH, LAMA1, LAMA5, LAMB1, LAMB3, LAMC1, LANCL1, LAP3, LARP1, LARP4B, LARS1, LARS2, LAS1L, LBR, LDHA, LDHB, LDLR, LETM1, LGALS3BP, LIFR, LIMA1, LIMCH1, LMAN2, LMNA, LMNB1, LMO7, LNPEP, LONP1, LPCAT1, LRG1, LRRC59, LRRC8A, LSG1, LUC7L, LUC7L2, LUC7L3, LUZP1, LY6K, LYPD3, MACF1, MAGED2, MAP2K2, MAP4, MAP4K4, MAP7, MAP7D1, MAP7D3, MARK2, MAT2A, MAVS, MBOAT7, MCAM, MCCC1, MCCC2, MCM2, MCM3, MCM5, MCM7, MCU, MDN1, MFF, MFN1, MFN2, MFSD12, MGST1, MGST3, MIA3, MIB1, MIDEAS, MISP, MLEC, MLH1, MLKL, MMP15, MMS19, MOV10, MPRIP, MPZL1, MRC2, MRPL11, MRPL12, MRPL14, MRPL15, MRPL16, MRPL3, MRPL37, MRPL38, MRPL4, MRPL43, MRPL44, MRPL45, MRPL47, MRPL53, MRPL9, MRPS11, MRPS12, MRPS2, MRPS22, MRPS27, MRPS31, MRPS35, MRPS5, MRPS7, MSH2, MSN, MT-CO2, MTA2, MTCH2, MTCL1, MTDH, MTG2, MTHFD1, MTHFD2, MTIF2, MTO1, MTPAP, MTX1, MYBBP1A, MYCBP2, MYDGF, MYH10, MYH9, MYL6, MYO10, MYO18A, MYO19, MYO1B, MYO1E, MYO5A, MYO5B, MYO6, MYOF, MYPN, NADK2, NAMPT, NARS1, NARS2, NAT10, NBN, NCAPD2, NCAPG, NCBP1, NCKAP1, NCLN, NCOR1, NCSTN, NDUFA10, NDUFA13, NDUFA6, NDUFA9, NDUFB10, NDUFB4, NDUFS1, NDUFS2, NDUFS3, NDUFS7, NECTIN2, NENF, NES, NFS1, NFXL1, NIPBL, NIPSNAP1, NKRF, NME1, NNT, NOB1, NOC2L, NOL9, NONO, NOP16, NOP2, NOP56, NOP58, NOTCH2, NPM1, NPR1, NPR3, NPTN, NPTX1, NSDHL, NSF, NSUN2, NUCB1, NUDC, NUDT21, NUFIP2, NUP133, NUP153, NUP155, NUP160, NUP188, NUP205, NUP210, NUP214, NUP35, NUP50, NUP93, NUP98, NXF1, OAT, ODR4, OFD1, OGDH, OLR1, OSBPL8, OSMR, OXA1L, OXCT1, OXSR1, P3H1, P3H2, P4HB, PA2G4, PABPC1, PABPC4, PACSIN3, PALLD, PAPSS2, PARD3, PARP1, PARP9, PBRM1, PCBP1, PCBP2, PCCA, PCCB, PCDH17, PCDH7, PCID2, PCK2, PCM1, PCNA, PDCD11, PDCD6, PDE12, PDHA1, PDHB, PDHX, PDIA3, PDIA4, PDIA6, PDLIM5, PDS5B, PELO, PES1, PFKL, PFKM, PFN1, PGAM5, PHB1, PHB2, PHF6, PHGDH, PHLDB1, PHLDB2, PIGT, PIK3C2A, PISD, PITRM1, PKM, PKN2, PKP3, PKP4, PLAA, PLAUR, PLEC, PLEKHA5, PLG, PLOD1, PLOD2, PLOD3, PLS3, PMPCA, PNN, PNO1, PNPT1, PODXL, POGZ, POLDIP2, POLDIP3, POLR2H, POLRMT, PON2, POP1, POR, PPA2, PPFIA1, PPFIBP1, PPHLN1, PPIA, PPIB, PPL, PPP1CA, PPP1CB, PPP1R10, PPP2R1A, PRC1, PRDX1, PRDX2, PRDX6, PRKAR2A, PRKCSH, PRNP, PROCR, PRORP, PRPF19, PRPF40A, PRPF8, PRPS1, PRRC2C, PRSS21, PRSS56, PSMA1, PSMA4, PSMA5, PSMC1, PSMC2, PSMC3, PSMC4, PSMC5, PSMD12, PSMD2, PTBP1, PTCD3, PTGES3, PTGFRN, PTPN1, PTPN11, PTPRF, PTPRK, PUS1, PVR, PXDN, PYCR1, PYCR2, PYCR3, RAB10, RAB11A, RAB13, RAB14, RAB18, RAB1A, RAB1B, RAB20, RAB21, RAB27A, RAB29, RAB2A, RAB34, RAB35, RAB5A, RAB5B, RAB7A, RAB9A, RAC2, RACGAP1, RACK1, RAD21, RAD50, RALA, RALY, RAN, RANBP2, RANGAP1, RAP1B, RAP2C, RARS1, RAVER1, RBBP6, RBBP7, RBM14, RBM25, RBM26, RBM27, RBM39, RBM4, RBM6, RBMX, RCC2, RCN1, RCN2, RDH11, RDH13, RECK, RECQL, RER1, RETSAT, RFC1, RFC3, RFC4, RFC5, RHOA, RHOF, RHOG, RHOT1, RHOT2, RICTOR, RIF1, RMDN3, RNF213, ROBO2, ROR1, ROR2, RPL10, RPL11, RPL12, RPL13, RPL14, RPL18, RPL18A, RPL22, RPL23, RPL23A, RPL24, RPL27, RPL27A, RPL28, RPL29, RPL30, RPL32, RPL34, RPL35, RPL35A, RPL36, RPL37A, RPL38, RPL3L, RPL4, RPL5, RPL7, RPL7A, RPL7L1, RPL8, RPL9, RPLP0, RPN1, RPN2, RPS11, RPS12, RPS15, RPS15A, RPS16, RPS18, RPS19, RPS2, RPS20, RPS23, RPS24, RPS25, RPS27, RPS3, RPS3A, RPS4X, RPS6, RPS6KA1, RPS8, RPS9, RPSA, RRAS2, RRBP1, RRM1, RRP12, RRP1B, RSL1D1, RTCB, RTN4RL2, RTRAF, RUVBL1, RUVBL2, SACK1B, SACK1H, SACM1L, SAFB, SAMM50, SAR1A, SART3, SCAF11, SCAMP3, SCD, SCN2A, SCO2, SCRIB, SDAD1, SDC2, SDCBP, SDHA, SDHAF2, SEC11A, SEC16A, SEC22B, SEC31A, SEC61A2, SEC61B, SEC63, SEMA3B, SEPTIN7, SERBP1, SERPINH1, SF1, SF3A1, SF3A3, SF3B1, SF3B2, SFPQ, SFXN1, SFXN3, SGPL1, SHMT2, SIGMAR1, SIN3A, SLC16A1, SLC16A3, SLC1A3, SLC1A5, SLC25A1, SLC25A10, SLC25A11, SLC25A15, SLC25A20, SLC25A24, SLC25A3, SLC25A32, SLC25A4, SLC25A5, SLC25A6, SLC27A2, SLC27A4, SLC2A1, SLC2A14, SLC30A1, SLC30A7, SLC31A1, SLC35E1, SLC39A6, SLC39A7, SLC3A2, SLC4A2, SLC7A5, SLIRP, SMARCA2, SMARCA5, SMARCC2, SMC3, SMC4, SMOC1, SND1, SNRNP200, SNRNP70, SNRPD1, SNRPD2, SNRPD3, SOAT1, SORBS2, SPECC1, SPECC1L, SPTAN1, SPTBN1, SPTBN2, SPTLC1, SPTLC2, SRP14, SRP68, SRP72, SRP9, SRPK1, SRPRA, SRRM1, SRRM2, SRRT, SRSF1, SRSF2, SRSF6, SRSF7, SRSF9, SSBP1, SSR1, SSRP1, SSX2IP, STAG2, STAT1, STIP1, STRAP, STRBP, SUCLA2, SUCLG1, SUMO1, SUPT5H, SUPV3L1, SURF4, SVIL, SYDE1, SYNCRIP, SYNE2, SYNM, SYNPO, TACO1, TAGLN2, TAP1, TAP2, TAPBP, TARDBP, TARS1, TARS2, TBL2, TCF25, TCOF1, TCP1, TECR, TENM3, TES, TF, TFB2M, TFIP11, TFRC, TGFBR1, TGFBR3, THAP11, THBS1, THEM6, THOC2, THOC5, THRAP3, TIMM23, TIMM44, TIMMDC1, TJP1, TJP2, TLN1, TM9SF3, TMEM11, TMEM132A, TMEM214, TMEM33, TMEM41B, TMEM43, TMPO, TMTC3, TMX2, TNPO1, TOMM20, TOMM22, TOMM70, TOP1, TOP2A, TOR1AIP1, TPM3, TPX2, TRA2B, TRABD, TRAF2, TRAF7, TRAP1, TRIM21, TRIM25, TRIM28, TRIM29, TRIM33, TRIP13, TRIP6, TRMT10C, TRRAP, TSFM, TSPO, TSR1, TST, TUBA1B, TUBA1C, TUBA4A, TUBB, TUBB4B, TUBB6, TUBB8, TUBG1, TUBGCP3, TXNRD2, U2AF1, U2AF2, U2SURP, UACA, UBAP2L, UBE2G2, UBR4, UCHL5, UFL1, UHRF1, ULBP3, UNC45A, UPF1, UQCR10, UQCRQ, USP10, USP33, USP7, USP9X, UTP14A, UTP18, UTP20, VAPA, VAPB, VARS1, VASN, VASP, VCP, VDAC2, VDAC3, VIM, VPS18, VRK2, VTN, VWA8, WARS1, WDR5, WLS, XAB2, XPO1, XPO5, XPOT, XPR1, XRCC5, XRN2, YARS2, YBEY, YBX1, YES1, YIF1A, YME1L1, YTHDF2, YWHAQ, YWHAZ, YY1, ZC3H11A, ZC3H18, ZC3H4, ZC3HAV1, ZFR, ZKSCAN1, ZNF207, ZNF281, ZNF326, ZNF598, ZNF622, ZNF638
Column: 41467_2026_77860_MOESM3_ESM.xlsx-S2_-_protein_table-Gene_names

Genes (22): ACTG1, ACTN1, ACTN4, ACTR2, ARHGEF2, CAV1, CD44, CFL1, CLTC, DNM2, EHD2, EZR, ITGB1, RAB11A, RAB5A, RACK1, RNF213, SEPTIN7, SYNPO, TLN1, VASP, VIM
Column: 41467_2026_77860_MOESM4_ESM.xlsx-Localised_to_S_flexneri-Unnamed_5

Paper: PMC13680623
